Paper: PMC10150776
Gene lists read by software from the paper's tables and supplementary files (Rummagene). Names were converted to human gene symbols, whatever the organism studied; row order is not kept.

Column: v1.xml-Table_II-Mucin
Genes (12): MUC13 MUC5B MUC20 MUC5AC MUC3A MUC17 MUC16 MUC2 MUC6 MUC1 MUC21 MUC4
